Paper: PMC3638609
Source: Rummagene, which extracts columns of genes from supplementary tables. Genes are given as human symbols even where the study used another organism, and not in the table's order.

Column: ECAM2013-161278.nxml--Target_gene
Caption: PCR mix, 1 μL of DNA, and gene specific primers (10 pmol for each, **Table 3**)  Primer sequences used for the detection of colonic expression of key inflammatory mediators and cytokines as well as tight junction proteins and MUC-2 in rats using qRT-PCRClaudin-1RCOX-2GAPDHICAM-1IL-1βIL-6IL-10OccludinMUC-2TNF-αZO-1
Genes (8): IL10 PTGS2 MUC2 IL6 IL1B GAPDH ICAM1 TJP1
